Paper: PMC10806268 (part 159 of 167)
Source: Rummagene, which extracts columns of genes from supplementary tables. Genes are given as human symbols even where the study used another organism, and not in the table's order.

Column: mmc5.xlsx-h_all_v2022_1_Hs_symbols-Unnamed_1291
Genes (77): ACSS3, BCL2, BHLHA9, CAPZA1, CAV3, CBL, CCL16, CD34, CFAP43, CLXN, CUL4B, DDA1, DLK2, EIF4A3, EVA1A, FAM110C, FGF16, FGF18, GPBP1, HMBOX1, IQGAP1, ISY1, ITGB1BP1, KAT6A, LRFN4, LRP8, MEAK7, MOB2, NCOA3, NRXN1, OTUB2, P3H1, PICK1, PLA2G10, PLAAT1, PRDM15, PRKCB, PRPSAP1, PSMB11, RAB25, RARA, RGS8, RPF2, RPL29, RPS15A, SCN1A, SCX, SDC1, SEMG1, SIAH2, SIPA1, SKIC3, SKIL, SLC2A4, SLC35E2B, SPSB3, STAT1, STAT3, STXBP2, SUPT3H, TAT, TBX2, TBXT, TCP11, TMEM50B, TNNT1, TRPC6, TXK, UBE2D3, UBE3D, UTP23, VRK1, WASF1, WNT9B, ZFAND1, ZNF282, ZSCAN10

Column: mmc5.xlsx-h_all_v2022_1_Hs_symbols-Unnamed_1292
Genes (80): AKAP6, AKIRIN1, ATOH8, AXL, BECN1, BMP2, BMP4, BRSK2, CAMK1D, CAPN3, CAPZA2, CCL17, CPLANE2, DBNDD1, DDRGK1, DRC1, ELL3, FUBP3, GID4, IL33, IQGAP1, LHX5, MCPH1, MICAL1, MICALL2, NKD1, NKX6-2, NPAS3, NRP1, NRXN2, PANK3, PAX8, PLA2G4C, POLR1B, POMK, PRPSAP2, PTPN2, RAB25, RAB40C, RARB, RCC1L, REL, RHOXF2B, RPL31, RPS6KA2, RRM1, SAP30, SCAF4, SCN1B, SCX, SDC4, SEMG2, SFRP2, SIX1, SLC15A5, SLC8B1, SMARCA5, SOX14, STAT4, STAT5B, STXBP3, TAF1, TAFAZZIN, TBC1D5, TBX6, TCTA, THOC3, TNNT3, TRPM2, TTI1, TXN, TYK2, UBE2G2, VPS16, VTN, YES1, ZNF397, ZNF487, ZNF735, ZP3

Column: mmc5.xlsx-h_all_v2022_1_Hs_symbols-Unnamed_1293
Genes (80): ABCC8, ARID1A, ATP13A1, AXIN1, BEND5, BMP5, CAB39L, CABP1, CCL18, CDK5R2, CKAP5, CLMN, CREB3L3, DYNC2H1, DYNLT1, EMILIN2, HYAL2, IL1R2, KAT2B, KDM4A, KLF4, LGMN, LRFN3, LRP8, LRRC47, LRRC8C, MYRF, NCOA4, NDRG4, NIFK, NKD2, NR4A3, NRP1, OTOF, PDCL3, PIGN, PRKCD, RARG, RASL11B, RDH16, REG1A, RMND5A, RNF8, RPL32, RPS6KA3, RRM2, RTN4, RTP4, SCN2A, SDCBP, SETSIP, SFRP1, SFRP5, SLC26A6, SLC4A1, SMOC2, SOX17, SPDYE6, SRRM4, SRSF2, STAT5A, STK3, STX8, TAF7, TCF4, TMBIM6, TNR, TRIB3, TSC1, TSEN34, TWIST1, TYROBP, UBE2L3, USP14, YWHAG, ZBTB8B, ZCCHC7, ZNF528, ZNF566, ZNF717

Column: mmc5.xlsx-h_all_v2022_1_Hs_symbols-Unnamed_1294
Genes (80): ADCK1, AP3D1, ARHGEF28, ASPSCR1, BAK1, BLM, CAPZB, CCL19, CCR2, CDK5R1, CFAP107, CNOT6, CTPS2, CXCL12, CXCR4, DHX40, DUSP11, ELOVL6, EPC1, FBXL17, H4C9, HDGFL2, HPS6, IST1, ITPRIP, KCTD17, KIF23, KLF5, LAPTM5, LRRC4B, NALF1, NCF1, NEIL1, NKAP, NOD2, NSD1, OVOL3, PARD6B, PCDH15, PINK1, PLPP1, PRDX2, PRKCE, RAB1B, RASA1, REG1B, RHBDD1, RITA1, RPL34, RPS6KB1, RTKN, SCN2B, SFRP2, SHMT1, SMPD1, SMURF1, SOCS2, ST18, STAT5B, STK24, STK4, STXBP5L, SUMO1, TBC1D3, TCF3, TERT, TOPORS, TPBG, TRAF7, UCN, URI1, USP6, VAMP2, WNT1, YWHAH, ZC3H12A, ZFAND2A, ZNF333, ZNF487, ZNF492

Column: mmc5.xlsx-h_all_v2022_1_Hs_symbols-Unnamed_1295
Genes (82): AARS2, ADAM9, AKAP4, AKAP5, ALPK1, ARHGAP9, ATP13A4, AURKA, AXIN2, BMP6, CAMK2N2, CARD14, CCL20, CCN4, CHRNA6, CLIP1, COPS7B, CRACR2A, CYP26B1, DHX16, DMRTC1B, FOSL1, FZD5, GOSR1, HDAC3, HIF3A, IFIH1, JPH2, KATNAL2, KIRREL3, LRSAM1, MAEL, MAF1, MAPKAPK5, MARCHF7, MIEN1, NDNF, NLRX1, NOD2, ODAD1, PAG1, PAK5, PLPP2, POLD4, RB1, RELA, RNF40, RPL35A, RPS6KB2, SAP30L, SCN3A, SETD1A, SFRP4, SHISA7, SKP2, SLC1A1, SLC4A2, SNAI1, SPTAN1, STAT6, SYMPK, TBC1D17, TBC1D3H, TBL1X, TERT, TFAM, THADA, TSC1, TSLIG2, TTC21B, TVP23A, TWIST1, UCP1, UCP2, USP2, VAMP7, WNT3, ZAP70, ZEB1, ZNF527, ZNF688, ZSCAN31

Column: mmc5.xlsx-h_all_v2022_1_Hs_symbols-Unnamed_1296
Genes (80): AJUBA, ARAP3, ATP6V1G1, BBS10, BDKRB1, BRMS1L, CAMP, CCAR2, CCL21, CCR2, DEFB109B, DRGX, EPPK1, EVI5, FN3KRP, FZD9, GON7, IST1, KMT5C, KSR1, MAP2K4, MAPK12, MAPKAP1, NAV1, NKX6-2, NTNG2, NUP58, PLPP3, PROM1, PVRIG, RELB, RIOX1, RIPK2, RPL36AL, SALL4, SCARB2, SCN4A, SCRT2, SCYL3, SDHD, SELENOS, SFRP5, SHISA9, SLAMF1, SLC1A2, SLC2A9, SLC37A3, SLC9A1, SNCA, SOX17, STMP1, STX4, SYAP1, SYK, SYNJ1, TASL, TBX2, TCF12, TESK1, TFAP2C, TIPE2, TRIM25, TRIP4, TSGA10, TUB, TWIST2, TYRO3, UCP2, UFD1, USP10, USP46, WDR77, WNK4, WNT5A, XPO5, ZCCHC9, ZDHHC11, ZFP36L2, ZNF598, ZNF736

Column: mmc5.xlsx-h_all_v2022_1_Hs_symbols-Unnamed_1297
Genes (81): ACTN2, ATP5MF, BCAR1, BCL2L1, BDKRB2, BMP1, BMP7, C5AR1, CACNB2, CAMK1G, CARD19, CARD9, CCL2, CCL22, CCND1, CHP2, CHRFAM7A, CRIPT, DEK, DERL1, DYNLT1, FAT4, FZD3, GDF5, GFI1B, GPAA1, H2BC15, HAUS8, INF2, INPP5E, IRF2BPL, KAT2B, KMT2D, MRI1, NR1H2, NSD1, NYNRIN, OC90, ODAD4, PDE8B, PDGFD, PRKCH, PRR5L, PTPN11, RECK, RNF40, RPL37, SCN4B, SCX, SELENON, SEMA7A, SHMT2, SLC1A1, SLC1A3, SLITRK2, SMC6, SOD1, SPATA2, SPSB3, SQSTM1, SRRM4, STC1, STXBP1, SUMO1, SYCE3, SYN1, SYNJ1, TBL1XR1, TBX6, TFAP2A, TFAP4, THOC5, UBE2I, UMOD, USP8, WNK3, WNT6, YBX3, ZC3H8, ZNF705D, ZP3

Column: mmc5.xlsx-h_all_v2022_1_Hs_symbols-Unnamed_1298
Genes (79): AAAS, ACTN3, ADAMTSL2, ADTRP, ALMS1, ARHGEF7, ASAH2, BAD, BCL2, BID, BLK, CAPN3, CASR, CAV1, CBX4, CCL23, CCNG1, CDK5R1, DERL1, GABBR2, GAL3ST4, H2BC12L, H4C1, HIF3A, HSD17B6, IL33, ITFG2, LILRA6, MED24, MVB12A, MYPN, NR1H2, NUF2, NUFIP2, NUP85, OPN1MW2, PTPRF, PXDN, QKI, RGN, RPAIN, RPL37A, RYK, SCN5A, SEC22B, SFPQ, SGK1, SHISA7, SKIC8, SLC11A1, SLC1A3, SLC2A1, SLC30A5, SMYD3, SOD2, SRSF6, STK11, SUDS3, SULT1A3, SUV39H2, SYN2, TBX15, TEAD3, TFAP2B, TFRC, TRIM24, TRIM27, TWIST1, TXNDC15, UBE2L3, UCP1, USF1, VARS2, VTCN1, WNK2, WNT7A, YIPF4, ZEB2, ZNF559

Column: mmc5.xlsx-h_all_v2022_1_Hs_symbols-Unnamed_1299
Genes (79): ACTR3B, ACTR6, AKR1C3, ATP5MJ, ATPAF1, BARX2, BCL2A1, BCL3, BDNF, BMPR1A, CACNB4, CALR, CAV2, CCL24, CCNB1, E2F8, ELAPOR1, FAM110A, FBXL15, FGF18, H2BC12, H4C4, HAP1, HAVCR2, HOMER3, IKZF4, INSM2, ITSN1, LDB1, LRRK1, MAK16, MAP6D1, MICALL2, MMS19, MTA1, NR1D1, NR2F1, PARD6B, PDCD1LG2, PHF23, PICALM, PKN1, PSEN1, PTPRK, RHOXF2, RPL38, RTN4R, SCG2, SCN7A, SDCBP, SELE, SHISA9, SKP1, SLC2A4, SLC6A2, SNAP29, SORL1, SOX17, STK24, STXBP3, SUPV3L1, SYP, TBX3, TELO2, TFE3, TGM2, TMEM79, TOX4, TRIM64B, TULP1, UBE2N, UCP2, USP14, VANGL2, VDR, VNN1, VPS51, WNT7B, ZNF736

Column: mmc5.xlsx-h_all_v2022_1_Hs_symbols-Unnamed_1300
Genes (81): ABCB11, AIF1L, AIFM2, ATP10A, AXIN1, BARD1, BCL10, BMP3, BMPR1B, BRCC3, BTBD10, BTC, CAV3, CCKBR, CCL25, CCM2, CD276, CDC42BPB, CGGBP1, CHTF18, CLEC7A, CLMN, FAM3A, HNF1B, HOMER2, IKZF5, LATS1, LHX5, MAFK, MAPKAPK3, MICAL1, MMRN2, MRC2, NELFE, NKX2-4, NOL9, NR2F2, NTNG2, PGBD1, PINK1, POTEI, PPP1R9B, PRKD1, PTCH1, RELA, RPL39, RSPH6A, S100A12, SAP30, SCN8A, SEMA3B, SEMG1, SFTPD, SLC2A5, SOX2, SPHK1, SPHK2, SULT1A3, SUMO1, SYNDIG1, SYPL1, SYT8, TBC1D31, TGFB1, TH, TRIM49C, TTF2, TUBA3C, TULP2, UBE2V1, UCP3, USH2A, USP36, USP6, VEGFA, VPS26A, YES1, ZBED4, ZDHHC16, ZNF737, ZNF878

Column: mmc5.xlsx-h_all_v2022_1_Hs_symbols-Unnamed_1301
Genes (81): ACTN3, AKAP12, ATP8B2, AXIN2, AZI2, BIRC7, BMPR2, BOK, BSG, CCDC120, CCR2, CDC20, CIPC, CRTC3, CXCL6, DENND1C, DMRTC2, DNAL1, DPF2, FBH1, FBXO31, FGF17, GABBR2, GOLPH3, H4C6, HOMER1, HSD17B8, LDLRAD4, MAN1A2, MANF, MAPK12, MGARP, MYPN, NCF1, NDFIP1, OR13A1, PEAK1, PPCS, PRKCQ, PTEN, PTPRS, RBM14, RNASE1, RPL41, RUNX2, SCN9A, SFRP1, SGK1, SHC1, SKP2, SLC35A2, SLC38A1, SLC5A5, SOCS1, SPHK1, SUMO1, SUPT3H, SYK, SYT1, TBCK, TCF3, TELO2, TGFB1, TGFB1I1, TMEM67, TRMT9B, TSPO, TSPY2, UCN, UGGT1, USP2, USP7, UTP23, VCP, VEGFB, VMA22, WASL, WNK1, ZBTB37, ZFP62, ZNF750

Column: mmc5.xlsx-h_all_v2022_1_Hs_symbols-Unnamed_1302
Genes (80): ABCC8, ACSBG2, ADAM17, ARNT2, ATP10D, BAX, BTK, CBLL1, CD44, CLSPN, CNOT9, COG8, CPNE1, CXCL11, DCAF10, DHX37, DPYSL5, EBF2, FCN3, FGF16, FRMD7, FZD1, GAREM1, GFPT1, GOSR2, GPHRA, GZF1, H4C12, MAFB, METRN, MUL1, NARS2, NPVF, OGT, OR4F29, OR5H6, P2RY12, PBXIP1, PHF6, PICK1, PPP1R9B, PRKCZ, PSMB9, RAB28, RAB7A, RASSF10, REST, RGS20, RNASE2, RNFT2, RPL36A, RSPH1, RTN4IP1, SCN10A, SERPINA6, SERPINB3, SFRP2, SFTPD, SLC1A1, SLC2A4, SLC6A1, SMARCA1, SOX9, SQSTM1, SYT4, TGFB2, THOP1, TLN2, UCN, UCP1, UMOD, USP10, VASH2, VEGFC, WLS, ZBP1, ZFPL1, ZGPAT, ZNF668, ZNF814

Column: mmc5.xlsx-h_all_v2022_1_Hs_symbols-Unnamed_1303
Genes (83): AIDA, AKAP7, ARHGAP18, B3GNT6, BBS10, BDH2, BMP4, BRSK2, C1QBP, CALCA, CASTOR1, CD40, CEACAM1, CNTNAP3, COLEC11, COLEC12, COX19, CSRNP1, CXCL5, DEFB126, DEFB131A, DRGX, EHMT1, FBRSL1, FZD4, GTPBP3, H4C11, IFT56, IL17RC, IQGAP1, IRS2, JAM3, KIF13A, KLF11, KLF7, LLPH, MTMR3, NAV3, NOD2, NR1H2, OR52E1, PAGR1, PDCL3, PHOX2B, POTEJ, PPP1R11, PPP1R15B, PRAMEF33, PRKDC, RAD1, RCN3, RET, RHOJ, RNASE3, RPLP0, SCNN1A, SCRT2, SEMA7A, SIAH1, SMARCA2, SOAT2, SOX10, SYT5, TAF9, TCF7, TGFB3, TGFBR1, TMEM259, TMEM50B, TRAF4, TTC21B, TYR, UBE2Z, UBTFL1, UCP2, UQCRC1, USP8, VAMP2, VGF, VIL1, WDR1, ZBTB5, ZNF726

Column: mmc5.xlsx-h_all_v2022_1_Hs_symbols-Unnamed_1304
Genes (79): ABCG4, AGBL4, AIFM1, ANXA8, AP3D1, BCL2L1, BECN1, BGLAP, BHLHE40, BMP6, BUD13, CA4, CABP1, CALR, CASQ1, CCL2, CCNJL, CD53, CDC73, CLEC7A, CLK4, COPS8, DDX54, DNAI4, EPS8L2, ERBIN, ESPN, EZR, FIGNL1, FZD8, GRHL2, H4C3, HLTF, KIF3B, MAFB, MCCC1, MTMR2, NAV1, NKX2-4, OR5H2, PLEKHG2, PRAMEF19, PXN, PYM1, RGN, RNASE4, RPLP1, SCNN1B, SCX, SEMA7A, SETSIP, SHCBP1L, SHISA7, SLC6A3, SOCS2, SPI1, SYK, TAC1, TBX1, TGFBR1, TGM2, TK2, TLE6, TMBIM6, TNRC6C, TP63, TRAF4, TRAPPC13, TTLL7, UBASH3B, UCP3, UNC5A, UQCRFS1, VAV1, WNK2, XCL1, YIPF2, ZNF594, ZNF735

Column: mmc5.xlsx-h_all_v2022_1_Hs_symbols-Unnamed_1305
Genes (80): ACBD4, ACTN3, ADTRP, AJUBA, BMP5, BNC1, CA10, CASP1, CCL5, CENPH, CFAP69, CFLAR, CHAC1, CHMP6, CIAO1, CLCA2, CX3CL1, DDX55, DEPTOR, DERL3, DGAT1, GPR68, H4C8, HIP1R, HMCN1, KDM8, KXD1, LIMD1, MAPK1, MAPK8IP1, MDM4, MFSD2A, MTA1, NUCKS1, OR4K5, P3H1, PGAP1, PHF5A, PIAS1, PLA2G2F, PRAMEF20, PRCD, PTCH2, PTH, PYCR1, RAB22A, RFPL1, RFX8, RNASE6, RPLP2, SAP130, SCNN1D, SHISA9, SLC22A2, SLC35A2, SLC6A4, SLC8A2, SMARCA4, SPINK1, SVEP1, SYVN1, TAC1, TACR2, TBX3, TCF7L2, TEAD2, TENT4B, TERF2, TGFBR2, TH, TNFRSF1A, TSPYL2, TSSK3, UQCRH, USP3, VAV2, VIP, WNT3A, ZNF397, ZNF709

Column: mmc5.xlsx-h_all_v2022_1_Hs_symbols-Unnamed_1306
Genes (81): ACTR8, ACVR1, ADAM17, AIMP2, AKAP5, APH1B, ARHGEF39, ARL14, ASCL5, B4GALT4, BCL2L2, BCL6, BOLA2B, CAMK4, CASQ2, CAV1, CCL11, CCNA2, CEACAM1, CHRD, CLEC7A, CREBZF, DERL1, DNAJC1, DOCK5, DRC11, EBF2, GEMIN2, GLIS2, GNA14, H4C2, HNF1B, IFT20, JHY, KAT2B, KLC4, KLHL9, LATS1, MAPK8, MRPL12, MRPS11, NAA16, NCF1, NHERF4, NIFK, NR1I3, OR2H2, P2RY12, PARG, POMGNT2, PRTFDC1, PTPN1, RNF185, SCYL1, SDC1, SH3PXD2A, SHC1, SLC24A3, SLPI, SMARCB1, SMOC2, SOX17, SPP1, TACR1, TERT, TGM2, TOP3A, TRAPPC6A, TRPV1, TSPO, TTLL2, UBE3A, UBP1, UMOD, UTRN, VCP, VLDLR, VMP1, ZEB1, ZNF148, ZNF585B

Column: mmc5.xlsx-h_all_v2022_1_Hs_symbols-Unnamed_1307
Genes (80): ACTB, APLN, ATOH8, B4GALT3, BAG6, BLM, BMP6, BNC1, CALM1, CAMK2N2, CAPRIN2, CASP2, CCL19, CCNA1, CCNJL, CSRNP1, CST7, CWC22, GCFC2, H2AJ, H4C5, HAP1, HES7, HGS, INIP, JPH4, KLF5, KNSTRN, L3MBTL3, LRRK1, LYPD8, MAP7, MAPK9, MARCHF7, MDC1, MRPS12, MYH14, NCF1, NR1H4, NR4A3, NSD1, NT5M, OR51G1, PINK1, PIP5K1A, PLEKHF1, PTGS2, PTK2, RNASEL, RUNX2, SCNN1G, SDC2, SEC24C, SFRP1, SHOX, SLC30A1, SLC4A8, SLC7A5, SLC8A1, SMARCC1, SOCS1, SPACA1, SRC, TACR1, TCTN2, TFAP4, THRB, TMEM67, TP53, TRIM46, TSPO, UBTF, UCHL1, UQCRC1, VDAC1, VDR, VSNL1, VTN, ZC3H10, ZNF669

Column: mmc5.xlsx-h_all_v2022_1_Hs_symbols-Unnamed_1308
Genes (81): AIDA, AJUBA, APOBEC3G, B3GALT4, BCL3, BRCA1, BTBD18, CBL, CCDC8, CCL21, CCNB1, CD59, CENPK, CFHR5, CNTN2, CPLANE2, CTR9, DDRGK1, DUSP11, GGTLC2, GPHRA, H4C13, JAGN1, KLF9, MAPK10, METTL14, MYRF, NEMF, NIT2, NR1D2, NR1H2, NSD2, OR11H2, PEAK1, PHLDB2, PLA2G2F, PPFIA2, PRDM2, PRKRIP1, PSTPIP2, PTHLH, RABEP2, RILP, RIMKLB, RNASEH2B, RP1L1, RPH3AL, RPN1, RPUSD4, SDC1, SDC4, SELENOK, SFRP4, SHOX2, SLC1A2, SLC8A1, SLC8A3, SLIRP, SMARCC1, SOCS5, TCF21, TCF7L2, TGFB1, THOC7, THPO, THY1, TNFSF11, TRAF3, TRIM64C, UCN, ULBP3, UQCRFS1, USP8, VDAC2, VEGFA, YBX3, ZC3H14, ZNF324B, ZNF347, ZNF703, ZPR1

Column: mmc5.xlsx-h_all_v2022_1_Hs_symbols-Unnamed_1309
Genes (77): AARS2, ABCG5, AGBL5, AIMP2, ATP6V0D1, B3GALNT1, BCL10, BCL6, BMP6, BTG1, CALCA, CBLB, CCNA2, CD86, CHPT1, CLINT1, CNTNAP1, COPS3, CORO7, CREB3L2, CX3CL1, DCSTAMP, DDRGK1, DOC2A, EHMT1, F5, FRMD5, FXR2, GET1, H4C14, KDM2B, KIF18A, KLF7, LRRC19, MAP2K6, NANOG, NCAPG, NCOA5, NSD2, NUP85, OBSCN, OR51B4, PIP4K2C, PSTPIP1, RAPGEF2, RASSF5, RPN2, RRAGD, SDC4, SDCBP, SHC1, SLC66A2, SLC9A1, SOCS3, SRMS, ST6GAL2, STMP1, SUMO2, TAF1, TBL1X, TGFB2, THY1, TIAM1, TMEM259, TVP23A, UBXN11, UQCRH, USF1, USH2A, UTP4, VDAC3, VEGFC, VPS33A, VPS72, ZC3H12A, ZNF564, ZNF723

Column: mmc5.xlsx-h_all_v2022_1_Hs_symbols-Unnamed_1310
Genes (78): ABCG8, ASB12, B3GALT2, BEST1, BMP7, CACNA1H, CCND2, CHMP6, CHMP7, CLRN1, COQ8A, CSDE1, CXCL12, DERL3, DGAT2, DYNC2H1, EDA2R, EMC2, EMILIN2, ENC1, FBXO38, GON7, IFT74, IKZF4, INSM2, JMJD4, KAT6A, KATNAL1, KLF10, MAP2K7, MAP7, MEAF6, MKKS, MLX, MOB3B, NEK11, NKX2-1, NUCKS1, OR51B2, P2RX6, PEA15, PIK3R3, PRPF38A, QARS1, RASAL3, RIC3, RIMS2, ROCK2, RPS2, RUNX1, SCAMP1, SDC4, SDCBP, SEMA5A, SHH, SLC8A2, SLC9A2, SMARCC2, SNCA, SOX7, SPDYE14, SPEF2, STARD9, SUGP1, TAF7, TBX5, TGFB3, TRIM21, TRIM5, TST, USF2, UTRN, VIPR2, VPS72, WNT1, XBP1, ZC3H12A, ZNF718

Column: mmc5.xlsx-h_all_v2022_1_Hs_symbols-Unnamed_1311
Genes (78): ADAM12, ADGRV1, ARHGEF5, ASCL5, B3GALT1, BAAT, BTK, CAPN15, CASP3, CBLN1, CCAR2, CD74, CDK5R2, CLPB, CREB3L3, CUL2, D2HGDH, DTNBP1, EBPL, EIF2AK2, ELMO2, GAS7, GINS3, IFITM1, IFT74, KDM6A, KIF23, LSM10, MALL, MAP3K7, MAP4K2, NEURL1, NOS1AP, NRIP1, OR4C5, PDZD7, PLEKHF2, PPP1R3B, PRC1, PROK2, PTK6, RAB17, RAB3D, RNF185, RPS3, RUNX1T1, SAV1, SDCBP, SELE, SETMAR, SHMT2, SIPA1, SLC10A1, SLC1A5, SLC8A3, SLC9A3, SMARCD1, SMC5, SPAG9, SSTR4, STN1, TBX3, TDG, THBS1, TIAM1, TIMELESS, TLR2, TRPV1, TTC5, UBA5, VDAC1, VLDLR, VTCN1, WNT2, XPO1, ZCCHC3, ZFP62, ZNF550

Column: mmc5.xlsx-h_all_v2022_1_Hs_symbols-Unnamed_1312
Genes (79): ACTR6, ALPK3, ALX4, ANKRD27, APBA3, ARHGAP32, ARMC2, ATAT1, ATCAY, BMI1, BORA, C1QBP, CALCB, CAPZA2, CCND3, CCT6A, CD3E, CD79A, CLSPN, DCAKD, DEDD, DIXDC1, DPY30, DUOXA1, FCRL2, FOXH1, FZD5, HGS, HNF1A, HYAL2, ILRUN, INS, LSM2, MBTPS1, MYO19, PARP9, PDCD1LG2, PHC3, PRNP, PTH1R, RAD9A, RHBDF1, RORA, RPS3A, SDHAF3, SELL, SFPQ, SHOX, SHOX2, SKIL, SLC11A1, SLC2A1, SLC9A1, SLC9A5, SMARCD2, SMC6, SORL1, STAT1, SYDE1, TAT, TCP1, TLR4, TMBIM6, TNN, TP63, TSPO, TUFM, UNC93B1, USP9X, UTY, VDAC2, VIP, VPS37B, VPS4B, VTN, WNT3, YES1, YWHAB, ZNF577

Column: mmc5.xlsx-h_all_v2022_1_Hs_symbols-Unnamed_1313
Genes (78): AKR1B10, ATP8B4, BAG2, BARD1, BCR, BLK, BMP2, BMP7, BTNL2, CAPN2, CASP4, CBFA2T3, CD276, CD79B, CEP290, CLSTN3, CRIPTO, DGKI, DNAJA3, DNLZ, DOCK8, EDF1, FCN3, GABBR2, GGNBP2, GPSM3, H3C13, HNF1B, IFT56, IL25, ISL2, MAK16, MCU, NAA35, NEMF, NKD1, NKX2-1, NR2E1, PHOX2B, PTK7, RAB6C, RAB7A, RABEP2, RAD17, RBM17, RPS4X, SAP30L, SELP, SFRP1, SH3BGRL, SHANK3, SHOX2, SLC11A1, SLC12A3, SLC9A7, SMARCD3, SOX2, STAT2, TBC1D17, TBX1, TERF1, TIA1, TMEM129, TOP1, ULK1, URI1, VDAC3, VDR, VLDLR, WDR13, WNT1, WNT3A, WNT5A, WWC2, XPO4, YWHAE, ZNF432, ZNF607

Column: mmc5.xlsx-h_all_v2022_1_Hs_symbols-Unnamed_1314
Genes (77): ACTC1, AKNA, ANHX, ATAD5, BEST1, BMP8B, BNC1, BOK, BTNL8, C1QA, CAMK1, CASP8, CBR1, CCNE1, CD81, CHML, CIRSR, COQ9, CREB3L3, CRTAM, DCLRE1B, DEFB135, DUSP26, FUZ, GAREM1, IL33, INHBE, KIF2B, KIFC2, LMAN1L, LMO4, MADCAM1, MLEC, MYRF, NAF1, NDRG4, NEXN, NR1D1, OR52N1, PRDM14, PROK2, PRR5L, PURA, QTRT2, RAD21, RAD21L1, RIPK1, RPS4Y1, RUNX3, SELPLG, SEMA6D, SLC12A1, SLC34A1, SLC9A1, SMARCE1, SMC1A, STAT6, TAOK1, TBX2, TERF2, TIAL1, TLR2, TSLP, TSPYL2, UBXN11, UQCC6, UXT, VDR, WASF1, WNT2, WNT6, YTHDC2, YWHAG, YWHAH, ZNF10, ZNF496, ZNF556

Column: mmc5.xlsx-h_all_v2022_1_Hs_symbols-Unnamed_1315
Genes (80): ABRAXAS1, ADM2, AKAP12, ATG10, AZGP1, BBOF1, BLTP1, BMI1, BMPR1A, BOC, C1QBP, CA2, CALCR, CBFB, CCND3, CCNF, CHMP7, COQ8B, DEFB136, DOCK7, DPP9, ELMO3, ELP1, FOXL2, GPAA1, LRRC19, MICALL1, MYO1G, MYORG, NABP1, NSD2, OR5AL1, PDXP, PIGO, PINK1, PRDX2, PURB, RAB3D, RAD23A, RAET1G, RAX2, RBKS, RIOK3, ROBO2, RPS5, SART1, SEMA3F, SFTPD, SHC1, SLC12A2, SLIT3, SLN, SMARCA5, SMO, SNPH, SPG11, SPSB4, SRCIN1, STK3, TBC1D5, TCF7, TENT4B, TFAP2A, THOC5, TLR10, TLR3, TMEM242, TNF, TRPV1, TWF1, USP9Y, VIP, WNT5A, WNT7A, YIPF2, YWHAH, ZNF486, ZNF574, ZNF614, ZYG11B

Column: mmc5.xlsx-h_all_v2022_1_Hs_symbols-Unnamed_1316
Genes (77): ACVR1B, ANTXR1, BEST1, BMP2, CACNA1A, CARNS1, CARTPT, CAV1, CCNP, CDS2, CEP41, CREB3L2, CXCR5, DEDD, DEFB134, EBF2, EOMES, FASTKD4, IL36G, ITCH, KDM2B, MBOAT4, MCTP1, MTA1, MYRF, NDFIP1, NKD1, NUP214, OR10G6, PANK2, PERP, PIF1, PIRT, PLEKHA8, PTBP2, PTK2, RAD23B, RARS2, RFX7, RGS11, ROCK1, RUMY1, SAMSN1, SCRT2, SELE, SLAMF1, SLC12A3, SLC20A1, SLITRK6, SLPI, SMARCA4, SNAI1, SPCS2, SPG7, SPRN, SRSF9, ST6GAL1, ST8SIA4, STARD8, STK4, SYNDIG1, TBL1XR1, TCF7L2, TFAP2B, TLR4, TMBIM6, TNFRSF1B, TNFSF18, TRIM46, TRIM56, UMODL1, WNT10B, WRN, YWHAZ, ZNF225, ZNF514, ZNF804A

Column: mmc5.xlsx-h_all_v2022_1_Hs_symbols-Unnamed_1317
Genes (78): ACVR1, ATG3, BCL11B, BFSP2, BLM, BMPR1B, BTK, CACNA1B, CALM1, CASK, CASP5, CAV1, CHMP4C, COL18A1, CSRNP1, DDX54, EEF1AKMT2, ENTPD7, EPX, FRMPD4, FZD4, GGTLC1, HIRIP3, HTR3B, IFT74, IGFN1, ING5, KIF17, LMO4, MARCHF7, METTL3, MICALL2, MTMR1, NLN, NR2E1, NR4A3, OR4F5, PALB2, PIF1, PKDCC, POFUT3, PSCA, PTTG1IP, PWP2, RAD51, RGS9, RPL10, RPL30, RPS6, RTN4R, SELL, SIAH2, SLC12A4, SLC26A6, SLC28A3, SMARCB1, SNAI2, SNCAIP, SNRNP70, SPAG6, SPINK1, SRSF5, STAM, STK11, TEK, TFAP2C, TMF1, TNR, TOMM20, TRPV1, TXNRD1, URI1, WFS1, WNT11, WT1, ZBTB45, ZEB1, ZNF350

Column: mmc5.xlsx-h_all_v2022_1_Hs_symbols-Unnamed_1318
Genes (80): ABCC8, ADGRE5, ALDH18A1, ARID1A, ATG9A, BMP4, BMPR2, BTBD18, CACNA1C, CBLL1, CCNG1, CEP290, CLSTN2, CRACR2A, DLK1, DOCK7, EED, EP400, FN3K, GALR2, GPR137B, GRPEL1, H2BC18, HEG1, INA, ISL2, KCTD14, KCTD17, MAP3K19, NEURL1, NIBAN2, OR2A4, PRSS2, PRXL2A, RAD51C, RAE1, RAPGEF2, RBM39, RPL11, RPL39, RPS6KA1, SCARF1, SELP, SEMA6D, SETD3, SETSIP, SGK1, SIM1, SKP2, SLC16A1, SLC25A31, SMARCA4, SOCS3, SOX1, SPINK2, SSPN, TBC1D10A, TCF21, TEK, TERT, TFAP4, TIGAR, TMEFF1, TMEM129, TMSB4X, TOP2B, TPGS1, TRIL, TYMS, UBE2L6, WFS1, WNT2B, WNT7A, WNT9B, XBP1, ZC3H12A, ZIC1, ZNF253, ZNF703, ZSCAN10

Column: mmc5.xlsx-h_all_v2022_1_Hs_symbols-Unnamed_1319
Genes (78): ABHD14B, ACOD1, ACTN4, AZI2, CACNA1D, CAV3, CDHR1, CLDN5, CREG1, CRIPTO, DBF4B, DPM1, FBXO31, FUZ, GPAT3, H4C9, KIF20B, KNDC1, KRT75, LRRC4, LZTS3, MAPKAPK2, MIDN, MRTFB, MYH7B, MYO19, NCOA4, NEU4, NIBAN2, NOD2, NR2F1, OR4K1, PDGFD, PLXNA4, PMFBP1, PNPLA2, PRSS3, RABEP2, RAD51B, RIMS2, RPL26, RPS6KB1, SAP30, SCAF1, SCG5, SELPLG, SHH, SIM2, SLA, SLC34A1, SLX9, SMARCA4, SMARCB1, SMARCC1, SOX2, SPATC1L, SPINT1, SPRTN, SPSB4, ST8SIA1, SYK, TERT, TFAP2A, TNFSF11, TOMM70, TP53, UCN2, WDR77, WNK2, WNT10B, WRN, WT1, XPA, YWHAE, ZBED3, ZC3H12A, ZNF341, ZNF625

Column: mmc5.xlsx-h_all_v2022_1_Hs_symbols-Unnamed_1320
Genes (76): ACTL6A, ADAM17, ARRDC1, BCL11B, BOC, CACNA1E, CALR, CASP2, CASTOR1, CCL28, CD151, CDK5RAP3, CHMP4C, CTC1, DAXX, DHRS3, DHX37, DNAI4, DPM2, DRC9, GOLGA8N, HKDC1, KLF7, KLRC4, KMT2C, KNSTRN, LACRT, LAPTM5, MAD2L1BP, MAP2K4, NOS1AP, NPFFR1, NR2F2, NRP1, NUCKS1, OR6J1, PDLIM1, PDSS2, PLA2G6, PLCD4, PTK6, RAD51D, RECK, RFX7, RIN3, RIOX2, RPS19, RPS3, SEC24D, SEMA3F, SH3GL3, SLAMF1, SLC22A5, SLC25A16, SMARCB1, SMARCC1, SMARCC2, SOX3, SPG11, SPP2, TFAP2B, TNF, TP73, TRAPPC6A, TRIM24, UBA52, WNT10A, XBP1, XDH, XRCC1, XRCC5, YWHAH, ZCRB1, ZFHX2, ZNF234, ZNF382

Column: mmc5.xlsx-h_all_v2022_1_Hs_symbols-Unnamed_1321
Genes (75): AP5Z1, ARHGAP32, ARMC9, ASCL5, ATOH8, BDKRB1, CA2, CACTIN, CAPRIN2, CCNG2, CENPH, CHAC1, CHD9, CLEC7A, CNOT9, DRC7, GEMIN2, GFI1B, HCN3, HOOK3, INPP4B, KLHL15, LPIN3, MASP1, MIB1, MYADM, NCOR1, NECTIN4, NHEJ1, NUF2, PDGFD, PIAS2, PLA2G10, PLPP3, PLPP7, RAD52, RASAL3, RIMS3, RING1, RPS3A, SAP30, SEMG1, SLC1A5, SLC30A1, SLC39A8, SLC52A2, SLN, SMARCD1, SOCS6, SOX4, SPDYE10, SPDYE14, SPOCK1, SYNDIG1, SYNGAP1, TAF9, TFAP2C, TFAP4, TFDP2, TNFAIP3, TNFAIP6, TNFSF11, TPBG, TSPOAP1, TVP23A, UBB, UBE2L6, UBXN6, ULBP2, UNK, VARS2, XRCC1, XRCC2, YY1, ZIC2

Column: mmc5.xlsx-h_all_v2022_1_Hs_symbols-Unnamed_1322
Genes (78): AACS, ADGRL4, ADIPOR2, ALPK1, ALPK3, ARRDC1, BAD, BDKRB2, BOD1, C3, CA4, CA6, CACNA1F, CASP1, CASP3, CCNH, CDH1, CES2, CLDN1, CLSTN3, CYTH2, DENND1C, DIXDC1, DTNBP1, FEZ1, FZD5, GIT2, HESX1, KLK7, MAP3K13, MAPKAP1, MMP20, NCF1, NDFIP1, PARP10, PROK1, PRPF18, PSMB8, PTPN5, RALB, RBM25, RBM8A, RNF213, RPAP2, RPS6, RPS6KA3, RUVBL1, SEMG2, SFRP1, SHH, SHOX, SIX1, SLC3A2, SMARCA4, SMARCD2, SMO, SOCS2, SOX9, SRC, SYCE3, TARBP2, TET1, TFF1, TFR2, TFRC, TGFB1, TNFRSF1A, TNP1, UBC, ULBP1, UNC5C, VMP1, XRCC4, XRCC5, ZBED3, ZFP37, ZNF587, ZSCAN5C

Column: mmc5.xlsx-h_all_v2022_1_Hs_symbols-Unnamed_1323
Genes (78): ACSF2, AOPEP, APOO, ARHGEF10, BCL11B, BRCA1, CA7, CARD11, CASP8, CBLL1, CCNI2, CFAP43, CFLAR, CHD8, CHRD, DNER, DOCK8, DUSP16, EPC1, GOLPH3, GPHRA, HDAC3, HOOK3, KCNE2, MAGI2, MAPKAPK5, MBD5, MFSD2A, MICAL1, MLST8, MYLK3, NEXN, NOD2, NT5C1B, OGFRL1, PLVAP, PPP1R2C, PPP4R3B, PRCD, PRTN3, PTK7, RAN, RAP2A, RPS6KA1, RPS6KB1, S100A7, SCG2, SIX3, SLC30A2, SMARCB1, SMARCD3, SMPD1, SMYD3, SNPH, SOCS1, SOCS2, SOCS3, SOX10, TEX101, TFPI, TGFA, TGFB1, TGIF1, THOC5, TMEM108, TNFRSF1B, TP53, TRAPPC13, TRIM41, TRIM43B, TRIO, TRIP12, TXNIP, UBA1, XRCC5, ZAP70, ZBTB14, ZNF566

Column: mmc5.xlsx-h_all_v2022_1_Hs_symbols-Unnamed_1324
Genes (78): ALDH1A2, ARHGEF2, ARV1, AZU1, BCAR3, C1QC, CACNA1A, CACNA1D, CASQ1, CC2D2A, CCNT1, CD276, CREB3L1, DDX55, FKRP, FRMPD4, FUNDC2, FZD3, GCM1, GRIP2, H4C1, HDAC11, HDAC3, JAM3, KAT2B, LHX3, LY6G6C, MADCAM1, MYOM2, NCF1, NKX6-2, NUMB, PGAP1, PINK1, PJA2, PKHD1L1, PSPH, RAB7A, RANBP2, RASGRF1, RPS6KA2, RPS6KB2, RRP1, S100A8, SCRT2, SEMA4A, SFRP2, SHB, SIM1, SKI, SKIC8, SLC30A3, SLC8A2, SMARCE1, SMO, SMOC2, SNCA, SOCS6, SOX11, TARS2, TGFB1, TGFB1I1, TGFB2, TPR, TRIM21, TRIP4, TRPC4, TSPO, TTLL4, UCP1, UTP4, VAMP8, YWHAB, ZBTB16, ZDHHC12, ZFX, ZKSCAN3, ZNF574

Column: mmc5.xlsx-h_all_v2022_1_Hs_symbols-Unnamed_1325
Genes (79): AAAS, ACD, ACVR2A, ADAMTS12, ANAPC1, APLN, ARL14, BMP2, BNIP3, CACNA1B, CACNA1F, CALM2, CDK5R1, CREB3L2, CUL4A, CYP4F12, FAM161A, FANCM, FCHSD2, FGF23, GNPTAB, HYAL2, HYAL3, IQCB1, IRS2, KCNB2, KHSRP, LZTS3, MMP20, MUC21, MVB12A, NCK2, NR1I2, NSD1, NUBPL, NUP37, P2RY12, PPM1D, PREX2, PSEN1, PTAFR, RANGAP1, RASGRF2, RASSF5, RNF112, RPP21, RPS6KA3, RPS7, S100A9, SEMA6A, SIM2, SLC30A4, SLC9A1, SMN1, SNAP25, SOX15, SPAG11A, SPAG9, SPPL2A, ST14, STRA6, TGFB1I1, TGFB3, TH, THRA, TMEFF1, TNR, TRAF2, TREML2, TRPC5, UCP2, USP8, VSIR, WDR82, YBX3, ZFY, ZIC2, ZNF285, ZNF804A

Column: mmc5.xlsx-h_all_v2022_1_Hs_symbols-Unnamed_1326
Genes (78): ABCG5, ACTN4, BARX2, BMP2, BMP7, CACNA1C, CACNA1S, CACNB2, CALCR, CASP3, CD4, CHMP7, CNOT8, CRELD2, EFHC2, EIF4A3, GMNC, HYAL2, IFT80, IPPK, ITPKC, KAT8, LZTS2, MTMR2, MTMR4, NABP2, NDRG4, NME5, NOD2, NOL6, NR1I2, NR4A3, PDE4DIP, PER2, PLPPR4, POMGNT2, PRKRA, PTEN, RARA, RBBP5, RPS6KB1, RPS8, S100A12, SCARF1, SIX1, SMN2, SMO, SNCA, SOX12, SPDYE10, SPRY4, SPX, SRCIN1, STAT3, TCF7L2, TGFB2, TGFBR1, THRB, TNKS2, TNXB, TRADD, TRAF5, TRIB3, TRIM27, TRIM39, TRIP12, TSC1, TSPO, TUSC3, UCP3, VAMP3, ZC3H8, ZG16, ZIC1, ZNF16, ZNF224, ZNF622, ZP3

Column: mmc5.xlsx-h_all_v2022_1_Hs_symbols-Unnamed_1327
Genes (77): ABCG8, ACTN3, ACTR5, AKTIP, ANTXR1, ARHGEF2, ARRDC3, ASPSCR1, AURKA, BMP6, BRSK1, BSND, BTG2, C5AR1, CACNA1D, CACNA1S, CALM3, CCNT2, CEP135, DCTN1, EFHD1, ESX1, FGF23, GRPEL1, H4C4, HOPX, IFT88, INTS3, KIF9, KLF10, LATS1, LDB1, MARK4, MEAF6, MTDH, NDRG4, NOP14, PAQR6, PTGDR, RARS1, RBBP6, RERG, RIMS3, ROPN1L, RPL23, RPS7, RPS9, RUNX2, SAA1, SIX3, SLAMF1, SLC15A2, SLC35B4, SLC66A2, SNAP25, SNCA, SNX4, SOD1, SP1, SUCNR1, SV2B, SYMPK, SYNJ1, TAOK2, TCF21, TGFB3, TGM2, THY1, TMEM43, TP53, TRADD, TRIM25, TRIP4, UNG, ZIC2, ZIC5, ZIM2

Column: mmc5.xlsx-h_all_v2022_1_Hs_symbols-Unnamed_1328
Genes (78): ABLIM2, ALG10, ASXL3, ATAD5, B2M, BDKRB2, BNIP3, CACNA1E, CACNA2D1, CACNB4, CASP9, CDK13, CEP70, CNOT9, CPNE1, CPNE6, CXCR5, DEFB109B, DGCR6, FLAD1, FOXD4L6, FOXN1, GBF1, GLRA3, H4C15, H4C6, KLF10, KLF7, LEFTY2, LRP8, LRRC46, MARCKSL1, MLPH, MRTFA, MVB12A, NDFIP1, NUP93, PER3, PRDX2, PRR7, PTGDS, RAB40C, RBBP6, RBBP7, RBM15, RIPK1, RNF40, RPS10, RUBCNL, SAA2, SCGB3A1, SGK1, SIAH1, SKI, SLC20A1, SLC25A32, SLC26A6, SLC39A7, SLC7A1, SNCA, SOD1, SOD2, SP3, SPATA9, ST3GAL5, STYX, SV2A, THBS1, TIA1, TP73, TRIM13, TRIM26, TUBB2A, UBE4A, UQCRB, ZFHX2, ZIC3, ZW10

Column: mmc5.xlsx-h_all_v2022_1_Hs_symbols-Unnamed_1329
Genes (79): AICDA, AIFM1, ARID1A, B3GNT4, BST2, BUB3, C1QBP, CACNA1C, CACNB1, CCNC, CCNI2, CFB, CROCC, CRTC3, CXCR4, DERL1, DLG5, ENC1, FER1L6, FOXD4L5, FSCN1, FUZ, GIT2, GPR157, GPRC5A, GRIP2, H4C12, LAPTM5, LMBR1, LONP1, MRC2, NDFIP1, NHERF1, PABPN1, PER2, PINK1, PNPLA3, PRAMEF1, PSG9, PSMB10, RAB2B, RAP2C, RBBP7, RBBP8, RIPK2, RPL23, RPS11, RTCA, RTKN, RUNX1, SEMA4A, SHROOM3, SIAH2, SKIL, SLC30A1, SNAI2, SOAT1, SOD3, SORL1, SP100, SPATA16, SPATC1L, SPIRE2, SRCIN1, SYNJ2, TAF15, TGFBR1, THAP7, TIAM1, TMBIM6, TNFSF14, TPH1, TSPO, TTBK1, TULP1, UBXN8, UQCRC1, ZNF2, ZNF518B

Column: mmc5.xlsx-h_all_v2022_1_Hs_symbols-Unnamed_1330
Genes (77): ACTA1, ADAM15, ARHGAP44, B9D2, CACNA1D, CACNA1F, CACNB1, CACNB2, CALR, CCNP, COASY, CUL3, DHFR, DIRAS3, DNAJC6, EGFL8, ESPL1, FADD, FBXO44, FOXH1, FOXL2, FZD4, GINS3, GNPTAB, GPBP1, H3C13, H4C11, H4C14, HHIP, KIF3B, LST1, MUC12, MYOZ3, NKX2-1, NOG, NR4A3, PDCD5, PIGY, PRAMEF2, PSMA1, PTN, RBL1, RBM3, RHBDD1, RPS12, RYR2, SAA4, SCRT2, SFRP1, SH3GL2, SLAMF1, SLC10A1, SLITRK2, SMPD1, SNRPA1, SOD1, SORL1, SOS1, SPG11, SPHK1, SQSTM1, SRSF9, SYK, TEK, TGFBR2, THAP7, THRA, TLE1, TRAF6, TRPM8, TSSK1B, TULP3, UBE4A, UNC5C, UQCRC2, ZNF3, ZNF436

Column: mmc5.xlsx-h_all_v2022_1_Hs_symbols-Unnamed_1331
Genes (77): AARSD1, ABCD3, ACTN4, ACVRL1, ADAM17, ADAM9, ALMS1, AP3B2, ARSH, BAG6, BDNF, BHLHE40, BMP4, BTRC, CACNB3, CALM3, CAMKK1, CAMSAP3, CEP57, CEP85, CUBN, FAM110C, FYCO1, FZD7, GPRASP3, GTF2H5, H4C3, HES7, HMGA2, IL25, IMMP2L, IQSEC1, KAT6A, LDB2, LONP1, MAGI2, MAP3K12, MMP23B, NEURL1, NUMBL, PARD6G, PLAA, PLEKHA1, PNPT1, PTGIS, RAB11FIP1, RBM4, RIOK3, RPS13, SERPINB4, SGCB, SGPL1, SHB, SLC10A2, SLC1A1, SLC30A2, SNAI1, SNAI2, SNRPB, SOD2, SOS2, SOX4, SPI1, SSNA1, TERF2, TGFBR3, TIMELESS, TIMP1, TLE1, TLE2, TPGS1, TRIO, TWIST1, UQCRFS1, ZC3HAV1, ZFP69B, ZNF711

Column: mmc5.xlsx-h_all_v2022_1_Hs_symbols-Unnamed_1332
Genes (77): ABCD4, ABHD6, ALX1, ANP32A, ATP5IF1, BIRC7, C4A, CACNB4, CAMK4, CCR2, CPLANE2, CUL5, CYP4F2, DCUN1D5, DDR1, DHDDS, DUSP16, FBXL17, FBXO44, FIBP, FOXH1, FXR1, H2BC11, H4C8, IFNK, IFT70A, KMT2B, LOXL3, LRRC4B, MTMR3, NIBAN2, PARD6B, PAX8, PCDH11Y, PDLIM7, PJA2, PKMYT1, PLA2G6, PLEKHA4, PLPPR2, RBMS1, RNMT, RPS14, RUFY1, RUNX3, SCN9A, SFRP2, SHC1, SLC11A1, SLC1A2, SLC30A3, SMARCA1, SNRPB2, SOD1, SORT1, SOS1, SOX2, SOX9, SPIB, STK16, TAF1, TERT, TGM2, TIMP3, TLE2, TLE3, TMEM63A, TNFRSF11A, TNFRSF14, TRPC5, TRPV4, UQCRH, WDR1, WNK2, WNT5B, ZNF649, ZNF7

Column: mmc5.xlsx-h_all_v2022_1_Hs_symbols-Unnamed_1333
Genes (76): ALDH18A1, ATG5, AURKB, BCL7C, BMP5, C1QBP, CACNG1, CALR, CAMK2A, CASP3, CDC42, CHST1, CHURC1, CRPPA, CXCR4, EPB41L5, FCHSD2, H4C2, IFT88, IL36R, JADE1, KBTBD6, LRP8, LY6G6D, MBD2, MTMR2, NCOA1, NFKBID, OR13A1, PHAF1, PLAA, POLDIP3, PORCN, PPP1R3G, PTH, RAB11A, RAB11FIP3, RBM4, RBMS2, RHBDF1, RIPOR1, RNGTT, RPS15, RUNX2, S100A8, SBK2, SCNN1B, SKOR2, SLAMF8, SLC15A2, SLC30A4, SLX9, SMARCA2, SNRPC, SOD2, SOS2, SOX10, SOX4, SPP1, SYAP1, TAF2, TAS1R2, TFPI, TH, TLE3, TLE4, TRPS1, TSSK6, TUBB6, UNC119, UROS, WNK1, YTHDC2, ZFP91, ZNF595, ZNF8

Column: mmc5.xlsx-h_all_v2022_1_Hs_symbols-Unnamed_1334
Genes (79): AGPS, ALG2, AS3MT, ATP5IF1, BANF1, BCL7B, BMP4, BOK, BTRC, CACNA1S, CAMK2A, CASP10, CCND1, CDH1, CEACAM1, CEP104, CLPB, CPNE1, CXCR5, DPF3, FADD, FZD5, GCC1, GRIN2B, HM13, HTR3B, KIF2B, KLF7, LAPTM5, LIMD1, LPIN3, MAIP1, MOSMO, MRPL49, NABP1, NUMB, OR5H6, PARP9, PCDH20, PLA2G10, PLPPR4, PYGL, RAB12, RBMY1A1, RGN, RIPK1, RMI1, ROCK2, RP1L1, RPS15A, S100A9, SEMA4G, SEMA7A, SH3BP5L, SLC20A2, SLC6A4, SLMAP, SMARCA4, SMYD3, SNRPD1, SORL1, SOX4, SP1, SPHK2, SRC, ST8SIA2, STAM, STYXL2, TAF4, TAS1R1, TGFB1I1, THBS1, TJP1, TLE4, TLR2, TMEM47, TTPA, ZBTB8A, ZNF10

Column: mmc5.xlsx-h_all_v2022_1_Hs_symbols-Unnamed_1335
Genes (76): ANKRD13C, ARHGEF2, ATG5, ATOH8, BCL11B, BCL2, BECN1, BOK, BRCA1, BRIP1, BSND, CACNA1H, CACNA2D1, CACNG1, CAMK2B, CCL1, CCN4, CCND3, COLEC12, CORO7, CRIPT, CUBN, FOXD4L6, H4C12, H4C5, IPPK, KNTC1, LGALS7B, MICALL1, MTMR4, MYPN, NOL3, NR2E1, OR52E1, PABPC4, PHC3, PMEL, PSMF1, PTGS1, RCSD1, RDX, RPS16, RSPH6A, RUNX1, S1PR2, SCN2A, SETD7, SGPP1, SLC22A5, SLC25A20, SMARCB1, SNAP91, SNRPD2, SOS1, SOX17, SOX9, SPI1, SRPRB, STIL, STON2, TAF15, TAF5, TCIM, TGFB2, TLE1, TLN2, TNFRSF18, TSPO, TWIST1, TYRO3, UBD, UQCC2, VDAC1, WDR19, WNK4, ZNF12

Column: mmc5.xlsx-h_all_v2022_1_Hs_symbols-Unnamed_1336
Genes (77): ACSBG2, ACVR1, ACVR2B, BMP2, BRD9, CACNA2D1, CALB1, CAMK2A, CBLN1, CCL2, CCNE1, CCP110, CD99L2, CHPF, CHRDL1, CIPC, DLGAP2, DNAJC14, DNAJC5, EVI5, FOXD4L5, FXR1, FXR2, GAL3ST3, H2BC14, H4C13, HDAC3, HLA-A, KATNAL1, KCNAB1, LATS1, MAGED4B, MICAL1, NAA25, OPN4, OR5AC2, PPP1R9B, PRAMEF22, PTGS2, PTPN11, PYM1, RECQL, RFXANK, RHOU, RIOK3, RPS17, SCARB1, SFTPD, SIPA1, SIX1, SLPI, SNRPD3, SOS2, SOX11, SOX9, SPINK1, SREBF1, SV2B, TAF6, TANGO6, TGFB3, THRA, TLR3, TMF1, TNF, TNFRSF11A, TNFSF4, UBASH3B, UBB, UNC93B1, UPF1, VDAC2, VKORC1, WNK3, WRNIP1, YIPF5, ZNF14
